Paper: PMC9944357
Gene lists read by software from the paper's tables and supplementary files (Rummagene). Names were converted to human gene symbols, whatever the organism studied; row order is not kept.

Column: cm9-135-2890-s001.doc-0-Gene
Caption: Supplemental Digital Content
Genes (55): AFF2, IGF2BP3, NANOS1, CELF3, BARD1, RBM20, RPL39L, DDX53, IGF2BP1, EXO1, SMG9, SPATS2, RPL22L1, DHX34, TDRKH, RNASEH2A, TRIM71, DNMT3B, APOBEC2, EEF1A2, LIN28B, BOP1, RPL10L, SRRM3, NANOS3, IGF2BP2, PABPC3, PABPC4L, EIF5A2, NPM2, ELAVL2, NELFE, TERT, PABPC1L, TDRD12, ENOX1, DDX39A, TARBP1, SNRPB, ZC3H3, MKRN3, EZH2, DNMT1, MSI1, RDM1, PRIM1, RNF17, DQX1, RBM24, MEX3A, MAEL, NR0B1, SMG5, ELAVL3, KHDC1

Column: cm9-135-2890-s001.doc-1-Gene
Caption: Supplemental Digital Content
Genes (27): CPEB3, ANG, EIF4E3, PAIP2B, IFIT1, IFIT3, TIPARP, OASL, ZCCHC24, TLR3, GSPT2, MBNL2, A1CF, ZFP36L1, RNASE3, NSUN6, SMAD6, RNASE4, LARP1B, PPARGC1A, OAS2, CSDC2, AZGP1, ZFP36, RCL1, NXF3, RBMS3

Column: cm9-135-2890-s001.doc-3-Gene
Caption: Supplemental Digital Content
Genes (8): RCL1, NR0B1, SMG5, EZH2, AZGP1, BARD1, EIF5A2, PPARGC1A
